Gene lists read by software from the paper's tables and supplementary files (Rummagene). Names were converted to human gene symbols, whatever the organism studied; row order is not kept.

Genes (12): TBL1XR1, C9, C5, C2, C6, C4A, C12orf57, C7, BBS9, C3, SUPT20H, PLAC8
Column: EPI4-6-685-s001.docx-0-Normal_control
Caption: consisted of 22 healthy children, age ranging from 2 months to 15 years (Table **S1**)  Table S1  Click here for additional data file

Paper: PMC8633467
